Gene lists read by software from the paper's tables and supplementary files (Rummagene). Names were converted to human gene symbols, whatever the organism studied; row order is not kept.

Genes (7): HSD17B4, HARS2, CLPP, LARS2, ERAL1, RMND1, GGPS1
Column: v1.xml-Table_1-Gene

Paper: PMC11330641
